Paper: PMC9297641 (part 39 of 92)
Source: Rummagene, which extracts columns of genes from supplementary tables. Genes are given as human symbols even where the study used another organism, and not in the table's order.

Column: 12920_2022_1306_MOESM3_ESM.xlsx-GO_gene_sets_used_in_the_GSEA-Unnamed_92
Caption: Additional file 3. GO and KEGG gene sets used in the GSEA
Genes (1474): TRIB2, TARDBP, COL6A3, RPS27A, TTN, PHIP, LIPE, RPL17, LAMA2, ESPN, PDGFD, SF3B4, MYO7A, ANTXR1, IL12A, SLC2A3, XPNPEP3, MYO1E, NXN, PTBP2, PPP1R9B, SSTR2, BCOR, SLC8A1, NCAPG2, KRTAP12-1, INVS, CACNG4, KRT16, AAAS, CYBRD1, PYGO1, CACNA2D4, LRRC56, CCDC47, CACNG5, NIPBL, RTEL1, IGHMBP2, PLA2G2A, MPZ, PDP2, PER2, SMARCAD1, MAF, PRKACA, SCN5A, SDK2, FXN, IQSEC2, STAT5B, BRD3, F2RL1, ILF3, H6PD, APTX, IL1B, ACTL6B, NEUROD2, PSENEN, SELE, IFT20, MYOZ1, SLC25A11, CARD9, PHB1, DYNC1LI1, ACTN1, SLC29A1, PEX16, ALX3, PEX19, CAMSAP1, ACTB, ANXA4, CAPN5, UBE2V2, TESC, NDE1, SMARCD3, ITGB1BP1, NYX, SRI, TAF1, NR3C1, LRRC8E, EIF2B5, KCNA6, AVPR1A, CBFA2T2, ALG6, ONECUT1, LRP1, IL33, TREM2, EXTL3, RPL28, RUFY3, AGPAT2, SLC1A4, RNF135, HOXA6, NLGN2, UROS, HP, PSAP, RARB, MAP3K1, HEPACAM, HAT1, MAP1LC3B, CRLF1, CCBE1, ATP1A3, ZFYVE1, CA2, MYO1D, NUP160, NRXN2, BBS4, EVX1, RBM10, MRPL30, PTCH2, KLHDC8B, FGF9, BGN, PSMA2, MYH7, EIF2AK4, P2RX2, BRAF, RAF1, PORCN, PLA2G6, SEMA3F, NOS3, MANBA, PPARG, NFE2L2, BRIP1, ACIN1, WNT10B, NEK2, NCOA4, MAP2K2, OGT, PTPN22, AOAH, GBA2, PIGB, MYL2, SMO, AKNA, KMO, JARID2, PPP1R3B, SPAST, SASH1, NBR1, CDC26, TSC2, POU4F1, TSG101, APLP2, AZGP1, SHH, POLR2D, CAPZB, SOCS5, GPR148, KISS1, TRAF1, FADS6, MAK, GCG, OR4C11, BCL6, SOX10, PRKCZ, GTF2A1, MNDA, RAB37, CDKN2C, RNASE10, CEACAM1, RPS20, FLNA, SGK3, PLD2, RAB8B, ILK, SSH2, APC, IRF7, AFF4, LRRC8C, ABL1, GNA12, B4GALT1, MMP3, AP3B2, CCL5, SESN2, SLC39A10, PIK3CD, PAX7, PRKDC, PRKAA1, TRIM25, VPS13A, ERCC4, MDK, GFI1B, KIF3B, FOXP1, ST6GALNAC5, PPARA, TAL1, MED12, RNASET2, MYH4, GRIN1, RPS14, F11R, CHST11, PLEKHA2, UBE2A, ADCY4, HSD3B7, RPL29, CEACAM6, RARG, SNCA, COL2A1, PLXNA3, RPLP1, ALDOB, YWHAG, RTTN, LMNA, INSR, FAS, SUV39H1, UCHL5, PPP2CA, FABP1, BMP7, LEMD2, TMCO1, PHGDH, CDK5RAP2, MME, SUCLG1, PTPN2, CDH20, SMARCAL1, PLCL1, NMB, SEMA3G, TBC1D12, LAG3, ATP10A, GATM, FCRL6, CAV3, BNIP3L, FBXO6, GK2, PDGFA, BAIAP3, FTSJ1, VHL, COMT, EXOSC3, RARA, CHRNG, PCYT1A, PSMB9, PITX2, TRIM21, NEDD4, GATA3, TGFB3, POFUT3, ZDHHC22, EHHADH, ELK1, MAGEL2, FOXJ2, NPC1, POLDIP3, PKP1, L2HGDH, STC1, LTA, ACADSB, HERC4, HLA-C, FHL1, POLR1D, SPTLC2, ANXA11, PURA, CD74, S100A12, LMBR1, TNFAIP3, PIK3R1, REXO4, LRRK2, SLC39A12, COX15, COL1A1, MAD2L1, ZW10, FAM111A, TCF20, GOSR2, CD22, ZNF513, MRAP, ITGA2, RPS17, RANGAP1, CAMTA1, RPL10, FBN1, MEF2A, GRIN2B, TNFSF12, PFKFB4, FZD5, EEA1, UTP20, PRKCI, LYN, KLRC1, CAV1, SETMAR, RELN, TMIE, GRHPR, AMOTL2, KCNJ10, C4A, MPL, C1RL, NUP62, MEI1, SLC6A1, SH3BP2, AQP1, CHM, SIRT4, IARS2, CNTN2, PINX1, COL5A1, RAB18, STX1A, PDPK1, TNFRSF1B, ATP13A2, LINS1, TULP3, TUBA8, KCNH4, LETM1, BIRC2, MTF1, RAB5B, NCBP1, NDN, GNL3, GPRC5B, USP9X, KCNAB2, B4GALT4, AP3B1, MEF2C, GDF3, SOD1, NDP, VCP, CUEDC2, RSAD2, C1QB, MEFV, TAC3, TXNRD1, FH, TRPM4, PIM1, KRT1, YPEL5, ADIPOQ, SLC4A8, STXBP3, NOTCH2, CDC20, GRIPAP1, ALAD, MAP4K2, BBS1, RICTOR, PRDX2, ATG3, TUBB, ROCK2, PSMC3, SFRP2, ULK2, PDE1A, GOT1, NDUFA9, ST14, SMOC1, SLC25A23, SOX18, MED25, PTEN, LCN1, SLITRK3, PRKD2, PIK3R5, DYM, RTN4R, TGFBR3, GPC4, CDH1, G6PC1, FARS2, RAB11FIP3, MYH3, SAMD9, MFN2, GABRB3, TGFBR1, JAK3, NSUN4, CLEC4A, CALB2, CCL14, HSP90B1, STAC, PEA15, DCHS1, NADSYN1, NF1, COL17A1, TBX21, SMARCA4, TKT, BAD, PIGQ, SEMA4A, MYOC, LGMN, MYSM1, PEX11B, ITPR2, HSD17B4, ENDOG, PUS3, CC2D1A, RPS10, FANCD2, KCNN4, IL17RC, HAL, KLHL20, PTPRF, ALB, E2F5, DTNBP1, CEP152, RANBP2, NF2, FOXC1, NUP210, FLCN, PDHA1, SYVN1, AP3M1, LTF, SDHA, DALRD3, SETD3, GABRE, PEX14, CCND1, GBE1, MAPK3, FTO, PLAU, COX5A, SLC6A8, PDZK1, RAD21, MGST2, NBN, HHEX, SPTBN5, NLRP1, SCN1B, MN1, CITED2, PIK3C2A, EIF4G2, NCOA6, GDPD2, CLCC1, TREX1, RDX, GLO1, TBCE, SLC1A3, FPR1, PDIA3, LEPR, PSMD3, BCKDHB, SLC6A6, GSTM2, BUB1B, NEK11, DNAJA3, SMR3A, PHOSPHO2, EP300, PCDHGA10, PCNA, SSR1, SMS, OR2Z1, HLA-DPB1, AIRE, NTNG2, MLH1, MCM6, CCNF, DKK3, NCR1, HSPD1, EXT2, LRTM2, RAB5A, PARN, USP46, NOL9, DHCR7, ZDHHC17, KCNB1, CTTN, SDHD, PRKACB, NCOR2, RIMS2, APIP, CBL, RASGRP1, CHST3, HMGB1, CDT1, ECE1, FOXE1, CXCL12, KLF10, BAX, B2M, SLC5A6, BLM, USP36, IFT172, SPOP, SLC24A1, TOLLIP, ISL1, C9orf72, HUWE1, RBM15B, AACS, WNT7A, PTPRC, LDLR, SPEN, FOSL1, TUBB3, IGFBP1, KIF3C, SPATA7, IFNA4, NFIX, SNX4, LSS, HTR2A, KCNN3, MRPL1, GPR68, PSMA7, TRPV4, RNF40, CHCHD2, PTPRN2, FZD2, THBD, STXBP6, ITM2B, F7, LSM14A, SIRT1, ACTG1, RPS15A, PAX8, MYOT, DYNC2H1, RASGRF1, TRIM37, ERCC8, CEP135, IDUA, WRN, EIF2S1, ANKRD17, PEX1, CRBN, ATP2A3, RGS17, SLA, SLC11A2, BRPF3, ATP6AP2, SOS1, CRELD1, SPRY4, RXRB, FRMD4A, RAB1A, GDNF, SP100, INCENP, PDK2, ATF6, DLX4, PSMC3IP, NTNG1, NEK1, FKBP8, SARS2, THBS1, WARS2, HDAC3, SLC11A1, ATP7A, NDUFS7, FXYD2, AIPL1, PYCR1, SLC3A1, DVL3, EIF4E2, SNX8, PAK1, NSUN2, PLA2G7, CRNN, CLASP1, MAFA, PDE6H, STXBP4, TEC, KCNA3, PSMA3, NIN, TRIM28, PFKL, NUMA1, RUVBL1, PTGER4, TACC1, FMOD, OR6C3, GATA2, RAD52, GALNS, PAK2, FER, ERCC6, APOC2, EXT1, KCNJ14, TOMM7, STAM, ENTPD4, ZNF408, ZNF141, SS18L2, TESK1, NCOA1, AKAP4, MST1, ASB3, SRY, NDEL1, EIF2AK3, TNNI3, AKT2, TPP1, SMARCB1, LRFN4, SEC23B, DSC1, LZTS2, HOXA1, DUSP22, ATM, GLRX5, MC1R, CHMP1B, EPHB2, NR2E1, OXA1L, GTF2F1, GLI3, CLASP2, STAT3, TXNRD2, GRB2, RPS23, SNAP29, SPAM1, CHAT, RAB11B, COBL, SOSTDC1, PCK2, COL8A2, EFTUD2, SWAP70, LYAR, ENPP4, NUP133, SLC39A8, FAIM, FYN, BBS2, HSF4, GABRD, PEPD, SLC1A5, SLC7A1, GNE, ATP2B1, FCRL2, GBA1, ATP1B4, FGF1, MAP3K7, SPN, RNF125, PCCB, SMARCE1, MYOG, PPA2, GTF2H5, KIF23, BTNL2, CFC1, RPL12, BIRC3, WTAP, P2RY1, LTBR, PSMD7, ALOX5AP, CD1C, SUPV3L1, SNX10, CRB3, PLD3, KIF4A, TRPC1, SAFB, METTL4, BUB3, ATRX, RAD51C, IFT57, AURKA, ANGPT1, NUP98, ITGB3, FUT8, KRAS, TP53INP1, PDE8B, CD8A, ACBD5, RAB13, UROD, TXNDC12, NFKB1, RAB3GAP1, NKX3-1, EGR3, IL21R, DNMT3A, CYCS, FOXRED1, PTPRJ, PDYN, TRIM8, CACNB3, NAPA, XBP1, ACE2, SMAD4, LRP12, HECW2, ADAMTS10, FAH, TBC1D10C, IL4, VAC14, CD63, AP2S1, TWIST1, ITIH1, ICAM2, PTPN14, SUPT6H, BAZ1B, TIMM8B, PIGS, PIGF, HAP1, MRAS, CASP4, ZBTB1, LGALS9, SERAC1, B4GALT2, VAPA, POLA1, RAB11A, PMS2, FGFR3, USP7, SETX, CTNNA1, METTL1, SYK, JAM2, LEP, KIF5C, LARS2, ZAP70, GLA, KCNJ2, MIER1, PDE4D, TMEM108, SULT1B1, MALT1, OR51D1, SLC15A3, SFTPD, SENP2, RIF1, ST3GAL5, CCR2, MAS1, ADSL, S100A10, SUCNR1, SLC16A3, MRPS9, DISC1, ALS2, PGAP1, KIF1C, FANCF, PTN, EEF2K, NCBP2, AKR1C3, USP45, FIBP, PTK2B, LIMK1, D2HGDH, CTHRC1, SIRT7, CDC7, SIRT3, SOAT2, KIT, MYO5C, ABL2, TP53, CCDC40, MAFF, USH2A, NUP155, DMXL2, KGD4, EHD4, BCL9L, RIOK3, RPS6KA5, RRM2B, KCNJ8, CALD1, ARID1B, COL4A1, VEGFA, SETD1A, TRAF3, CAPN3, ZNF598, TNFRSF19, MCPH1, ACOX1, NDUFAB1, EPC1, MACF1, NPPC, SERPINB6, CRB1, CDKL5, SLC35A3, S100A14, CFHR1, IRF5, DYNLL1, IFT52, POLR3A, PFN4, RNF13, EPHA1, RSRC1, RPL5, CTLA4, STX18, WNT3, PGM3, PPP1CB, ENPP1, COG8, PIGL, PTPN1, TBC1D13, IQCB1, IFT88, SCNN1B, HOXA2, LMAN1, F12, MYO9A, HLA-DRB1, WDR19, CSF2RB, PPP1CC, HMGCS1, EIF4G1, LCN2, STAT2, GOLGA2, GAS1, CCDC57, CCDC62, DACT1, NPR2, DIABLO, VCL, RBM8A, UCP2, TRIO, TMEM67, LPL, RAE1, CD34, LSM4, GNPTAB, PSMD12, ZCCHC3, PLA2G2D, WIPF1, SNRPN, CDKN1C, TSEN54, IRAK1, GSS, CALR, ANGPT2, FGF2, RNMT, CIITA, LMOD1, CD47, PKD2, FOXP3, KCNIP2, PSMD2, HES5, RAB23, ZBTB7B, TES, NPTN, TBL1XR1, EBP, ALPL, ATP6V1E1, SCYL2, HIVEP2, TLR2, RP1L1, G6PD, ARMCX1, LMTK2, PYCR2, KIF21B, IGLL1, IFNG, CD81, PTPN11, POLR2G, LIN7C, FMNL1, PMM2, BRSK2, NONO, AMPD3, PDCD5, DKC1, SLC25A24, GAA, ALK, NAIP, ZCWPW1, NPPA, LIG4, VPS41, LIF, COL7A1, XRCC3, UGT2B4, BCL10, UGP2, SYNE2, CD177, MTRR, IL6ST, KL, CALM2, MRPS2, PRKCD, PPFIA3, HLA-DRB5, ANKRD50, MRPL21, CBX5, DMAP1, TBC1D2B, ERCC1, PSMD11, CLN6, PTCD2, BAG3, COQ2, SON, RUSC1, CDK5R2, HADHB, MRPL32, ALG1, GNA11, DPH1, NEGR1, DOCK8, RNF11, POMT1, PSMB5, SEMA4C, ESRRA, SGCG, GUSB, JUP, PDE7B, EZH2, SLC4A4, RAB4A, ZNF462, PEX3, TIAM2, SERPINB9, STXBP1, CCL2, CD247, PTPRS, UCKL1, BIN1, SLC25A20, IFI27, IKBKB, KCNQ1, ZFYVE26, BNC2, TYRO3, EPHX2, CDA, PACSIN3, CYC1, RRAGC, PIK3R2, TRIM62, MASP1, DBNL, GAK, FKBP14, CCNT1, ARL1, RPL31, ACAD10, CD28, TRIM32, DYNC1H1, SOX6, KIF1B, BAG1, OR8D1, ANK1, POU3F2, ANXA1, FANCG, GCKR, NTRK2, EFEMP2, ARRB1, PRKAR1A, GATA4, PEX12, TSC1, RPL30, ATXN1, B4GALT6, NUP85, HSPA8, HLA-B, SGPL1, TDRD9, HESX1, RBL2, KCTD13, L1CAM, TBL1X, AKR1B1, BANK1, RHOBTB2, MDGA1, YY1, RFWD3, BSCL2, SYNJ1, MRPL39, FURIN, CCL21, HMGA2, KRTAP27-1, PKLR, LRP8, CD36, PSMD9, TBC1D5, KLF4, DLST, TCF7L2, ATN1, S100A6, MFAP5, SLC25A4, IL10RA, ZDHHC4, SAA1, ASAH1, WDR26, AKT1, MUC4, HCCS, STUB1, MYO5A, IKZF3, TFAP2A, NLGN1, PSMD6, PEX6, TYROBP, HYAL3, ZP3, DHX37, UBE2L3, SLC25A31, MKKS, NFASC, CHUK, POLD1, SCFD1, ACAT2, CANT1, TMTC4, TRIP13, VAMP1, HIPK2, ETV5, WAC, GSK3B, B3GAT3, MYOM1, AQP2, GNL3L, ANKRD6, ELOVL4, HNF4A, BFSP2, SMN1, SPHK1, BDKRB2, CTDP1, BPGM, GDF5, ERRFI1, GMFG, TGM1, NPM1, TIMM8A, CDC42, ING4, FES, NCK1, MESP2, SEMA5A, SAMD9L, GP1BA, E2F1, TCF3, KISS1R, MTAP, POLE3, POLR1C, KCNAB3, EPAS1, FAM50A, TRIM46, MEGF10, GPAA1, POMC, COBLL1, MADD, JMJD4, HLA-DRA, TLK2, GMPPA, GPT2, STX10, CCDC8, HSPG2, ABCC9, FOLR2, PML, THAP4, PSME2, COG1, UBE3A, TRIP4, SCD, DCLRE1C, CDC25C, THAP7, NRP1, KPNA5, HPGD, ELOVL1, CYP17A1, TTC12, MAPRE1, HGF, ALOX12, TRPC5, EXOSC2, CBR1, WDR4, PTGS2, BCAS3, DENND1C, SIN3A, KREMEN2, ARRB2, B3GALT6, CHAF1B, EIF2S3, TRPS1, ALG8, PIK3CA, TNNT2, PSMC6, ADIPOR2, ESR2, ARL6IP1, PF4, SGTA, ITGA6, TBP, RET, HSPBP1, PSME1, TNR, FBXO38, CORO1C, GPC3, PRSS3, ACACB, JPH2, MCC, ELOVL3, RHOG, IFIH1, RPS29, ERBB3, WAS, SORL1, WFS1, IFNW1, TRPM2, POLE, PINK1, DAAM1, ARMC8, PABPC3, TMEM119, CHD7, PPM1B, MAFB, PROK2, TCF12, MAPT, PEX7, POMGNT1, TCOF1, PLAA, PLN, HSD17B3, POLG2, ATF4, LAPTM5, P2RY2, MAPK8, PCCA, CEP290, MAPK1, ABCA7, DYRK3, SAMSN1, AGPAT5, RAB21, RAD51, NDUFAF1, CD274, DENND1A, PNPLA2, OXR1, TRIP11, FANCL, PSEN1, RIN2, HOXA9, PKD2L1, DNAJB13, PPP1R15A, TRIB3, TMCO6, MOV10, MAB21L2, METAP1, ACTN2, PSMD8, FANCE, IL17RD, PTK6, SSR4, TRAIP, HLA-DQB1, GPAM, KRTAP3-3, FRMD5, SMC3, IGF1, CALCR, ATP2A2, ARHGDIB, PGAM1, SLC6A20, M6PR, PRKAR1B, TCP1, RB1, SHROOM4, MSH2, IER3, ITPR3, ERCC5, SMAD7, NGDN, UBB, HSD17B7, ODC1, COPZ2, INPP5B, POMT2, ADAMTSL2, TNKS, MRPL36, PTPRK, IFIT1, TGFB1, TCF4, NDUFA13, COXFA4L3, GNAT2, COPG2, DCC, PSMD5, STIM1, MAX, EMP2, IL33R, IL15, SLC9A1, FGF19, ITGAM, SMYD2, SRC, PDPR, GAL3ST2, MAP3K3, TPM2, STAB1, SMARCD1, GAS6, MYH6, AVP, NFKBIB, GJB1, DNAJB11, DCUN1D5, CRKL, DHH, ARHGAP1, UBE2T, ATAD1, PLA2G12A, PIP5K1C, GSK3A, PRNP, KIF7, HSP90AA1, TFIP11, MBD5, UMOD, WNT6, TRPM6, SHOX2, ABCA5, ATP6V0D2

Column: 12920_2022_1306_MOESM3_ESM.xlsx-GO_gene_sets_used_in_the_GSEA-Unnamed_93
Caption: Additional file 3. GO and KEGG gene sets used in the GSEA
Genes (1460): WDFY1, ELOVL3, KIFAP3, CCDC22, NTSR1, MRPL11, MCPH1, XRN1, NEU1, BLK, DPAGT1, FANCG, ESRRA, DOT1L, PABPN1, CSAD, BAIAP2L2, DYRK1B, RARG, EYA4, TGFBR2, POMT2, NDFIP2, POMGNT1, SUOX, REXO1, ALG8, TUBG1, MBTPS2, CUL5, PRKAA1, RNF34, PAK3, SDHB, SFTPB, RIOK3, RACGAP1, NFIX, TWIST1, PF4, GRIN2B, FZD3, BOLA3, ERLIN2, EVI5, SNAP23, LZTS2, DYNC2H1, PLA2G12B, PRMT8, SYAP1, OSGEP, FOXE1, LEF1, ATP1A3, FOLR3, COG4, HOXD13, PKD1, GSN, DPM1, NOX1, NBR1, DDOST, MCEE, ARFGAP1, ABCE1, CLCNKA, ARX, LSM14A, KRAS, PMM2, KLF4, SLC20A2, TAF1, TSPAN33, SKI, GMFB, STX12, BANF1, BAZ1B, RAB25, SELP, NT5C2, TNPO3, SIRT1, PAK2, PGK1, ITGA4, PRDX2, HERC1, TCIRG1, CLCN4, SLC10A3, SLC34A3, RAB18, CCND2, HSP90B1, NDUFB8, PPFIA1, SPTBN5, PSME2, PTPRG, EXTL1, SMS, SMAD3, SMARCA2, CNKSR2, CDKN1C, OCRL, CPSF1, CLCN2, TRAM1, SLC25A26, PCSK1N, ATF5, GCDH, SLC10A7, ICAM3, DNAJC6, RPS15, PDHA1, FGF6, TYMS, EPHB3, PDCD1, HDAC1, INPP5F, EIF2AK3, C3, MLH1, PRKAR1A, NOX4, CLOCK, SOX18, SCN3A, PSMA2, CEL, NYX, DMPK, ARF6, HDC, TGFB1, SLC1A4, PRKAG2, IGFBP2, RUNX2, FECH, HCK, SHKBP1, PSMB10, MAP2K2, PAK1, ITPR3, AUH, LGALS3, IL10RA, JAK2, YY1, SDCBP, ENY2, CTNNBL1, RPL32, ALDOC, RHOA, APOA1, ASTN2, EVC2, SYT11, S100A14, B2M, DYSF, SLC24A1, IFT80, ALG11, PPM1D, MEF2C, EPB41L1, RPL29, S100A10, POLR1C, TGFB3, DDHD1, POLH, NRK, ITGAV, TMOD3, LRSAM1, SOS2, MAN2A1, LRFN4, RTTN, WNK1, PHYH, KLRD1, WDR73, AVP, EPDR1, SBF1, COL11A1, SYF2, THAP7, PIK3CA, NCOR1, GAL, ULK3, CD81, SF3B3, KIR2DL4, EOMES, KLRC4, PRDX5, PIN1, GUCA1C, PLK1, MKRN3, SCO1, CHRNG, ANKRD27, BAG5, TSPYL2, NAT10, SLC7A3, DVL1, TGFBR1, SPRED3, TRIB3, CXCL10, SYNE1, HLA-DPA1, HOXA7, RFXANK, PQBP1, ACTB, FSCN1, SHH, GALNT8, PSMD12, UBE3A, ACY1, CACNG1, VPS13C, CNDP1, TNFSF4, SSH1, ATP2A3, PSMD7, IFT74, WDR35, MVK, GSK3A, GTF2H5, FEV, OR6V1, AIFM1, ITGAM, TTC8, MCM7, MRPS6, PKLR, ANAPC1, PRKAR2A, ZFYVE26, RFWD3, TRAF3IP2, SMARCAL1, CLEC4E, TF, SPP1, PSMB4, OSM, WIPI2, CD28, ESPN, NFASC, PPP3CB, RET, PGAP1, LTF, CLTCL1, ARRB1, B4GALT1, POMP, CKAP5, BCL2L1, HUWE1, CNTNAP2, FANCA, RTEL1, CTBP1, PANK2, SLC30A8, USP36, HSP90AA1, FLRT2, OR2V2, MDK, NTF3, ERBB4, OR52L1, NUS1, NIPBL, HSPA1A, ANLN, RUNX1, NMD3, ATRX, STRBP, BBC3, SLC8A3, NPPA, SMN2, ABCA4, ARHGAP17, JUP, ITGAL, NRCAM, ARMCX3, MAP1B, CYC1, GNAO1, PLA2G4A, RPS28, TNFRSF21, NF1, EVPL, UBE2A, SLC35D1, PPP1R15B, ZFP36L2, KCNN3, MEN1, ITPR2, WWOX, STAT2, GPR161, AAAS, ACTA2, SEMA4C, NRP1, KCNJ2, TERF2IP, ALPL, OR5D14, LAMA3, GNAT1, DNAH1, ADAMTSL2, ARG2, CHKB, DBT, NDEL1, HSD17B4, ITGB4, ADNP, KLHL7, BRPF1, KIF1C, MSX2, NPR1, ERCC4, APC, COL14A1, TOP2A, PSMB6, PLCE1, GRB14, ANTXR1, RDH14, TRIO, GZMM, RDX, ATM, DONSON, HMOX1, AQP2, ABCB6, USP46, SNRPB, MTSS1, RPL13, FBXW11, RALB, ALKBH1, TIMP1, ING4, TRPM2, FGF2, ONECUT2, ZC3H14, WDR81, LCMT2, CLASP1, ASH1L, RBM15, PRKACA, ASPH, PSMA3, IGFBP6, TNFRSF1B, TTN, PIGL, CFLAR, CASP5, THOC1, EIF2AK2, GDPD3, LIN7A, WNT11, IGF1R, HPX, ZC3H12A, CALM1, GDF9, LIPH, ID3, NPR2, ENPP1, CD79B, AP3B1, BST1, LEPR, NAB2, PSMD3, TTYH3, IQSEC2, TRAF6, ACVR2A, EED, MED25, LY75, UCP3, PTK2B, MMP1, UBB, RYR1, TSPO, CAMK2D, CA9, TGFBR3, ZBTB7A, ADI1, GNAZ, TBC1D20, FXN, PRTN3, RFT1, AMMECR1, NCK1, TBC1D9, STK38L, NPHP3, PPARD, PRDM6, SMC3, CD84, CXCL11, ZYX, RAB13, COL5A1, B4GALT5, SATB2, LRP8, EHMT1, MAP1LC3C, ABCF1, GM2A, IFT172, KLF15, FKBP8, SMARCD1, RIPK2, ATP7A, PALLD, ANGPTL2, RIMS2, NUBP1, HIVEP2, VANGL2, POMT1, NFX1, CAD, SPRY4, COLEC11, NUP133, COL18A1, BUB3, SLC8A2, TPM1, BIRC6, SIDT1, CDKN2B, SH3KBP1, NMT2, ITGA6, USP49, TBXAS1, ALG1, HMGB2, EPGN, VIL1, LEP, TACR1, PANX1, GSK3B, MGP, USP9X, AIP, CACNA2D2, SLC39A1, AKR1B1, RPP21, PTPN11, ERN1, PMAIP1, SLC5A6, BBS7, ALDH1A2, SCRIB, NFKBIZ, POFUT2, NXN, USP8, CLCN7, PRKCG, TINF2, S100A13, AACS, AQP9, NAGLU, IFIH1, SMAD4, UCN, CDA, SMARCA4, CCDC47, HLA-DRB1, ITGA2, ALOX15, PPP1R3B, SMO, NEB, WDR19, ATF4, FLCN, WBP11, HCCS, RAP1A, CYP2U1, POLR2A, CHAF1B, TPR, STX2, FAP, ERAL1, PODXL, WIPF1, BOK, RPS26, PPP1R3E, CPNE1, KEL, DDX27, PRKD2, PGAM1, FXR2, IL2RG, TRAF2, PLD3, PTPN23, CACNA1A, MAP3K4, PLSCR3, SOD1, NF2, TRAPPC4, GTF2A2, OGG1, TMOD4, MBD5, CCL7, PSMD4, LZTR1, TAF5, PHF5A, CFTR, UBA52, RBX1, SPINK2, PPP1CB, EPHA3, UROD, ZBED1, MAS1, BTK, CDC27, HRAS, TBC1D3, XBP1, RIN2, DNM2, SNX10, GRIN1, MYO5C, CDK5R1, COG7, CD38, LEPROT, PEX14, MAPK10, GNB1, IRS1, CRIPT, OFD1, PRRT1, PROK2, MMP21, SEMA3A, NCOA6, CBS, SCNN1A, MRPL34, NUP54, SEMA3F, OR2T6, SLIT2, MAPK8IP3, NEUROD2, SLC12A2, RTN4RL2, MLX, PEX10, AMIGO1, THBS1, MUC5AC, SLC4A11, IL2RB, CACNG8, PIGM, KCNA6, BARD1, KDR, IER2, DSG1, GOT2, PIGO, NTN1, NEK1, TGM2, UBE2B, LRBA, GCNT2, PCDH17, REST, EPHA4, BBS2, CASP3, LCK, PRPS1, GALC, OTUB1, CREBBP, RAB6A, LRRC8A, CXCR4, PIP5K1C, POU3F4, FGA, PNKP, DAPK3, TK1, TYROBP, MYSM1, PEF1, MAT2A, COL2A1, RAB21, CAV1, ACVR1, NUPR1, BCL10, CDKN2A, PSENEN, XYLT2, SDHD, GRM4, RPS10, PRKAG3, DAG1, KIF1B, SFPQ, NR3C1, PPM1G, SLC6A7, SLC1A5, AQP6, DKC1, ARL6IP1, RBM3, JUN, AMPD3, PIGS, RPUSD3, HEBP2, LETM1, SWAP70, PLP1, MYH6, TRPV4, IGF2R, STXBP1, SYNJ2BP, IL10, FGB, BCL3, CEP290, BSCL2, NARS2, MADD, LRP6, MTHFR, GDNF, PALM, NTRK1, C4A, STAT1, VPS16, FOS, ATP2B1, LAT, DNAH5, SQSTM1, SERPINF1, RPL11, IRF2BP1, VPS11, ATP6AP1, CDC73, TRAPPC2, DEFB106B, CASP9, CHST3, EPB41L5, B4GALT3, SLC29A2, RPL18, SNIP1, PSPC1, PRELID1, IPPK, DOCK8, B3GAT3, BRAF, HMGCS2, FGFR3, TRPS1, CDH23, LIG4, CCNB1, TRIM26, FJX1, PIGV, RXRA, SGCA, CLPB, PIGH, GPS2, IKBKB, TSC1, NCOA4, MN1, PGAM2, ISL1, KCND1, TP53BP1, TPP2, KCNH3, NDUFS8, HK1, DAXX, BICD2, COPS3, STMN1, GABRD, NDUFA9, SMOC1, CALM3, RANBP2, CDKL5, NFRKB, POLR3B, CBFB, EPHX2, PPP2CA, TGDS, ZNF622, MECP2, KMO, CD244, PBX1, SLC9A1, PIK3R2, IRAK1, EGFR, TRPM7, PRR7, ALK, SCN7A, UGT2B7, FBN1, BLOC1S2, NOG, GDI1, KATNB1, KLRK1, SOX10, PSAT1, GALNT9, BCAR3, NSUN2, BLM, ARF1, MAP3K7, KCNMB1, MKI67, CHD7, KCNB1, ARHGEF2, CAPN3, AKT3, ARSB, PIK3R1, SUMO1, ZW10, SLC1A7, RDH5, DHH, PRICKLE1, SIN3A, NR1H2, MAPK1, GPC3, AZU1, PINK1, PRKDC, NDUFA1, GNB3, NUP155, THOC3, MRAS, ABCG1, TOP3A, PPM1B, CDC16, TRAK2, FZR1, SERPINB10, MAP2K1, IFNA7, PSMB1, TBP, IL1R2, TBC1D14, PTDSS1, PLOD2, RIOK2, RAC2, NAIP, HYAL2, CYP26B1, TEX12, HEMGN, IFNG, CIITA, ACADS, SLC30A1, CACNG4, PKP1, MDM2, PDHB, PPP1R12A, TMEM39A, HEPACAM, NDUFB11, MAPK3, GANAB, DOCK7, PLA2G2A, TRMU, ANKH, PSMD8, TFB2M, CCL2, ESRRB, IQCB1, RPS3, INS, FANCD2, FER, RB1, OR51E2, NR0B1, CASC3, HSPB1, LYN, NOL3, SLC2A4, TXNL4A, NAV2, GNAS, PARN, PIGW, CNTNAP1, ACADM, RPL10, RAD23A, HMGN3, HRH1, KLHL9, PRNP, BUB1, DAPP1, DERL3, PLCB1, CLDN18, STIM1, FZD2, GPC4, NEK2, PIGB, PRKCE, PTS, PRDX1, EVI2B, MITF, F7, CD34, YWHAB, SHOX2, ZRANB3, SLC25A22, KRTAP26-1, ING2, SELENBP1, CD80, FANCE, LBR, EPB41L4A, FHL2, HSPG2, KRT20, PPARG, SRC, POLG, APH1A, F13A1, OBSL1, HSP90AB1, DNMT3B, SEH1L, TBX6, DPH1, GTF2F2, SCT, MKKS, SPIRE2, SERPIND1, TSC2, FNBP1L, BAG3, PEX3, ZBTB7B, WRN, SMARCC2, KRTAP10-10, MAN1B1, TRIM44, ATP6V1B2, KIF5B, HAVCR2, MYCBP, LGALS12, CCT5, CAV3, MRPS11, MID1, EHF, TEP1, SPARC, FASLG, SLC2A5, P4HB, ITGA5, HOXB1, MRPL27, CCR2, DISC1, EXT1, EXT2, FETUB, MLYCD, IRS2, AHSG, INPP5D, NAV1, TREX1, HPN, PPP2R1B, BCL6, ZP3, CPNE7, TREM2, ZBTB1, NXT1, MAPK8, BCOR, NDUFA13, MTR, CUL3, ACOX2, EPS8, PHACTR2, CDKL3, RNF8, BTD, CRB2, SEMA3E, AP4B1, TWSG1, PPP5C, MYLIP, HERC2, TBX3, RPS24, RAD51C, FLNA, IDH3B, POLD1, MRPL44, FBXW8, PTPN6, HDAC6, RBM8A, POLK, PDGFD, PSMC4, WNT7A, MEIS2, GAS1, MTMR14, NUAK2, TP53, RGL2, TSG101, TNF, CHRM3, KYNU, UPF3B, CALM2, EXOC7, FGF13, MBD3, HTR2C, ABCC6, PIPOX, NR2F2, IL1B, ANXA2, BET1L, TNPO1, LRP1, PSMA4, LMOD1, SERPING1, RXRG, PDCD2, TM7SF3, NPHP1, EDNRB, PSEN1, IRX3, LGMN, NNT, ADAM17, VEGFA, LIF, P2RX3, SVIL, CALR, ELN, GSTM1, NLGN2, CDK10, SLC26A2, HTRA2, ZNF502, SOS1, MYB, SEC61A1, DACT1, PSMD9, SLC18A2, DNM1L, MGST3, CDCA8, RPL31, KL, KPNB1, JMJD1C, GRIK5, MNAT1, MEOX1, CYCS, NUP43, IMPDH1, CCL28, SIL1, EFEMP2, KCNE1, PLXNB1, MAT2B, ALDOB, BBS9, KIAA0319, PDGFB, CCL3L3, MICAL1, SERPINE2, NUP93, PSMD1, TMEM41B, MPL, ASCL1, CDC6, SSTR3, NOTCH2, RPS20, PEX26, RAB3GAP1, CTNNA2, FGF21, GDI2, DHCR7, DCC, RGN, MRRF, PF4V1, EXPH5, PSMD10, SLC12A6, TUBB3, STAC, FOXK1, SSR2, MAST2, RCHY1, HGS, UQCRFS1, CLDN19, FBXW7, RETN, FANCC, PDE2A, MPZ, MMP2, DIXDC1, TMTC4, NCAPG2, SMPD3, ROCK2, PPP3CA, ATP1A1, DYNC1H1, MYL1, NFATC1, ACADVL, EXOC8, SLC39A13, CHST11, MSH2, TRPM4, STX7, DMXL2, GATA4, RPL27, BBS4, AVPR1A, CYP19A1, SLC16A7, PSAP, ARHGDIG, RAB23, ARID4A, TRPC6, SMAD7, CHAC2, SLC9A2, PTGS2, RAD51, ZNF207, ASAH1, UROS, AXL, LEMD3, OTOG, GGH, FKBP1A, CAMTA1, DVL3, FCER1G, NDE1, NPTN, C1R, STAT3, HMGA2, SFRP1, NDUFAF1, PEX6, HLA-DQB1, XRCC2, USF1, SFMBT2, APEH, HGD, HEXB, CCL16, CD180, SLC4A1, NR1D1, PTPN3, NBEAL2, KLF5, GLUL, IFT54, WNT3, GNPTAB, ZC3H12B, CD59, MAP2K4, SPTLC2, FLNB, MGMT, FKRP, LCAT, EXOSC3, WAC, INSR, PLEKHA5, HYLS1, FANCL, ETFDH, PIGA, CYB5R2, ZHX2, LIMK1, PRKAB2, PDK3, ARID1A, VAMP1, PEX16, IGF1, THBS4, SLC22A16, ITIH4, MRPS21, PFKM, STEAP3, UGDH, MEGF8, CNOT2, GMNN, CHMP4A, ERCC8, CACNG5, FGF18, RNF10, SAR1B, RAP2A, KCNJ15, AHCY, PACS1, SPTBN4, SLC25A24, KIF5A, MAD2L2, UBE2D1, KRT3, COX4I2, CD1D, FOXK2, PIK3R5, RAC1, MUS81, FBXO7, ACTN4, HOXA4, SENP2, EBP, HLA-E, ASB1, TEK, NNAT, FCGR2B, FUT7, SF3B1, BRIP1, NDUFS3, EFNB1, AGTRAP, PUS1, CHEK2, PDGFA, PTPRO, FKBP10, ACBD6, COL1A2, DGAT1, OASL, TRIM34, IL4R, PGM2, SESN2, AP4S1, IDUA, PLXND1, SRPRB, DBNL, EIF4E, CACNA1D, ARK2C, STAT6, GPT, SH3BP4, NUCLEOLIN, PRKCZ, GLB1, LUZP1, CLCNKB, GOLGA2, GNE, SCO2, BMPR2, BNC2, G6PD, LRFN3, QKI, GAS2L2, NDFIP1, MSN, RPL27A, RPS15A, CD2AP, DYM, PRKAR1B, FOXH1, LTBP4, POR, TOX, CDC14A, M6PR, E2F3, RAPGEF1, FANCF, ARC, PSMA1, PNPT1, ARID2, FBP1, OR52A5, CCDC28B, ZCCHC17, TCF12, PIGK, MYH9, GABRG2, ASL, DLD, IL27RA, PCDHGA9, F2RL3, LMBR1L, SH2B1, FABP4, BCAS3, ICOS, NTNG1, NDUFB1, FUT8, RAB5A, UCHL1, LRRK2, NR2E1, CORO1B, MCM3AP, PIAS1, SSH3, PTBP1, MOCS1, ANK3, PIK3CG, ALOX5, NME2, L1CAM, LBP, TFDP3, COMT, HAP1, SLC25A27, ALS2, SLC6A9, SLC23A2, AKR1C3, ENDOG, TBC1D7, FGFRL1, PXN, RPLP2, F9, ADSL, PASK, TMCO1, EPHB1, TIE1, CLASP2, MAPK15, SAP30, PEX12, MCOLN1, SH2D1A, C9orf72, TCF20, CAMK1D, AKT1, GPRC5B, TRPT1, FRMPD4, BPGM, MACF1, LMNA, SUMF1, OR8D2, LPL, RAB43, KCNJ5, ATP6V1F, PRDM5, PDPR, AIF1, SMARCE1, CCBE1, SLC25A11, IL6, BRCA1, HLA-B, SLC67A1, GH2, FREM2, WDR77, POU5F1, HSD11B2
